Paper: PMC6335691
Source: Rummagene, which extracts columns of genes from supplementary tables. Genes are given as human symbols even where the study used another organism, and not in the table's order.

Column: 12885_2018_Article_5129.nxml--Unnamed_1
Caption: significant number of genes coding for HS modified proteins and HSPG binding partners (Table **2**)  Differentially expressed heparan sulfate proteoglycans and heparan sulfate binding proteinsHeparan Sulfate ProteoglycansGPC4GPC3SRGNSPOCK1GPC2SDC4SDC2COL9A1SDC1Heparan SulfateProteoglycanBinding ProteinsBMP4THBS1ADAMTS15LamininLPLCCL2SFRP1LAMA1FGFR2FSTL1NAV2PGFCYR61ANOS1FGF12REG4HBEGFTGFBR3WNT4FBN1LIPHNCAMCOL5A3FGF10HDGFFGF2ZNF146AGERPCOLCE2PCSK6
Genes (8): PIGW, CHST14, B3GAT2, CHST8, B3GALT6, ST8SIA1, NEU1, ST6GALNAC3

Column: 12885_2018_Article_5129.nxml--Category
Genes (38): CCL2, LIPH, HBEGF, PCSK6, FGFR2, LAMA1, SDC4, SRGN, ANOS1, PGF, FSTL1, GPC4, AGER, NCAM1, REG4, COL5A3, FGF2, FGF10, GPC2, THBS1, BMP4, GPC3, SDC1, ADAMTS15, COL9A1, WNT4, PCOLCE2, NAV2, LPL, FBN1, SFRP1, TGFBR3, ZNF146, SDC2, CCN1, HDGF, FGF12, SPOCK1
